Source: Rummagene, which extracts columns of genes from supplementary tables. Genes are given as human symbols even where the study used another organism, and not in the table's order.

Genes (1428): THRA PLA2G12A AASDHPPT YJU2 NIBAN2 KHDRBS3 MGAT4B TRIOBP MGAT1 SIL1 POPDC3 PICALM CDCA8 AGTRAP GDF15 ZFYVE19 DYNLT3 CHL1 MBOAT2 ZFAND2A KIN CPSF7 CHD7 TACC3 HIP1R GPR108 CDC42EP3 ZNF503 CPT1C ACTR1A CDC20 MAPK3 CSTF1 CA14 CCDC59 POLE4 PRKAR1B MAD2L1BP TMEM97 GATD1 PTHLH BET1 CCDC43 NIPSNAP3A STK4 TRIM37 RAB4B BYSL ARHGAP11B CENPA VPS45 SLC25A38 TIPRL GPR37L1 LGI4 NCOA4 ATAD1 AURKA EMP1 VXN ADAM12 FGFBP3 TRIM69 IGFBP6 SUPT4H1 SPOUT1 ABAT GAD1 DPYSL4 MIF4GD ETFDH VAPB TUT4 TULP3 PHTF1 KRT18 ARL8B KPNA3 FSD1 ZNF462 CLN6 HOXB4 PELP1 APOC1 UTP3 MICA FLOT2 CAT ZBED5 COPS7B SSPN SRFBP1 BST2 GPC2 NPAS3 LOXL1 HMBOX1 SMOX AGT NARF NUP107 RAB4A TAGLN3 BHLHE40 SH2B3 STX6 HMGN5 JAM3 GNPTG UAP1 PKIB WIPF2 MESP1 GON7 ATP6V1C1 SOX3 CPSF1 IGBP1 ATG10 DTNA PTRH1 TLCD3A MRPS22 AEBP1 IMPA2 TPBG CRYL1 RAMP2 UBE2E2 DAXX PTDSS1 VAT1 LRP6 CCDC74A CD82 OCEL1 LMF1 RPF2 THAP5 EPDR1 SDC1 MTHFD2L PLLP ALDH6A1 PNO1 ABCD3 AP2A2 GLIPR1 C1orf54 ZMYND19 KCTD9 CDC42EP4 GPC4 RSBN1 TMEM51 GOLGB1 ELOVL1 BEX2 MEPCE MLH1 SDSL DTWD1 RNF26 CDC42BPA RDH5 LENG1 VGF CASP6 STXBP3 CDKN1B TSLIG2 TPD52L1 DAAM1 GCHFR DYNC2LI1 GPN2 CAV1 GABARAPL1 PI4KB RNMT TNIP1 TRIM16 SART1 SLC33A2 STX16 SBNO1 TEDC1 ZNRD2 ZNF3 NUDT14 DIRAS3 MCCC1 STRADB COX19 YDJC CFI C6orf136 COIL FAM114A1 P4HA2 MRPL35 TTC9C UBAC1 RABGAP1 SLC9D1 PRTFDC1 MACROD1 ALG3 MAP2 WSCD1 PIERCE1 CDCA3 SLC35D2 SLC9A7 COL20A1 ZNF638 SAMD4B MIIP PTGR3 HS2ST1 ZC3H10 KCNIP1 FZD3 CIB1 PSMD9 RFTN2 KCNH2 DNM1L HOPX SPAG9 REXO2 LIMD2 FKBP1B CHST14 MPDZ GADD45G NAB2 OSBPL1A SLC2A1 NUPR1 LRRC57 MAP3K1 PXN PMEPA1 MELK SLC2A3 MED25 GGPS1 RNF180 ZSCAN18 MAPKAPK5 QTRT1 BMAL2 TMEM106B PFKP PPIL4 GOLT1B PEX16 MFSD11 NMI MRPL39 PCDHB16 SLC36A4 NIF3L1 SPHK1 ASMTL UBE2G1 PAM PMM1 HES5 DUSP1 FUCA2 GLCCI1 NKTR CCDC159 PPP1R15A ISCA1 CEP170 CLN3 MMP14 MAML2 PLEKHH2 FANCL PAK3 MATN2 ITGA3 PDS5B ZNF883 LTBP4 CAPG EXOSC4 EPM2AIP1 KHDC4 NME2 PHLDB1 BTBD7 REEP4 CD44 CCNDBP1 RAD51AP1 NBL1 NMT2 FNIP1 PML DOK1 CHCHD7 U2AF1 CYFIP1 MRPS28 RND3 POU2F1 DPP3 C1GALT1C1 APBA2 MMP7 LARP1B SUDS3 CHORDC1 C8orf76 RABEPK TWIST2 LDOC1 RBPMS CSKMT TWIST1 MFSD2A PARVA TMUB2 MRPL30 GEM PIAS1 LHX2 APOBEC3C MAGI1 PPP1R1C GNB1L SLC6A8 PLEKHB1 PMP2 ALKBH6 PAF1 SKP2 PTGFRN H2AJ RILPL2 NRP2 WASF2 TANC1 LMF2 INPP5F CCN2 LMNB1 NUDT15 HAUS8 PDE6D ERCC3 CWC25 ELAVL4 RYK COPS2 IER5 ATP2C1 ABCC3 H1-0 STAU2 SLC35A5 HSCB SWAP70 RIC3 DDX19B SLC7A6OS TIMP3 ARV1 RPP30 UBQLN2 RETREG1 RRAS GCDH UBE2Z NDN CNKSR3 ZNF704 DUSP23 MGST1 AKT3 STMN4 STOM CBR3 SSH1 FOXM1 IFI35 TSHZ1 F3 EHMT1 HJURP WASHC1 PHC2 RFNG TUBA4A PEDS1 ERRFI1 HOXB6 RUSC1 OLIG1 FAHD1 IGSF8 GFPT2 PIR COL1A1 ATXN2L HUS1 ANKRD13D LRRC47 KAT2A SCML1 HERC2 SHC1 ZC3H11A BLMH SCAPER GTPBP8 GAL SLC25A13 LPCAT4 CD58 GPR155 BRMS1 APOD DNAJB14 CDCA5 PTPN2 ZNF292 H2AC20 CTSF EHD4 ST3GAL4 TFPT C9orf40 OLIG2 BIN3 MKLN1 TCEAL7 CDC26 FSTL1 MFAP1 DYNC2I1 TM2D2 COMMD3 NKAIN4 PODXL2 PFKL GSDMD ZNF584 KLHL23 ZNF277 LRRC23 PLAU IER3 LEO1 ZNF43 CS SPARCL1 EXTL2 HIBCH RHOQ ADD3 PHYH DMAP1 RBM28 LRIG1 PARN ZNF281 SLC16A4 GMPPA RING1 MGAT2 PPM1K B4GALT7 KIF1A DKK1 MMP16 PSMG1 KIF23 GPR82 NKAIN3 EIF2B4 PGAP1 GPT2 SDCCAG8 CARD16 IL1RAP EIF2B5 ANKRD39 UBA5 TACO1 TSHZ2 GEMIN7 CCNK BAG2 NEDD9 NOVA2 SYP EDEM2 KIFAP3 ZNF562 FAM107B VCL MTF2 ASCC2 PIK3C3 ARCN1 RUNDC1 FAH SELENOM EFHD2 CMTM5 DGLUCY PTPRN2 PTPN11 GSK3B TMEFF2 RNF139 MFAP2 WIZ PTPRS SYMPK SH3YL1 PREPL PPA2 RGS19 MYO6 CCDC91 AFF4 TYRO3 STAT3 ANXA4 TCTN1 TSLIG3C CDCA7L DNAJC9 PRKACA MT3 GLRX F12 SOX21 RNF157 ARSJ RNPEP ANKZF1 C1D ACOT8 SCPEP1 CXCL14 HOXA7 RAD50 CFAP68 SLC39A10 SCARA3 RGS2 BEND5 SLC30A9 TSC2 TRIM36 GTF2IRD2 UBLCP1 NDRG4 G0S2 RBCK1 COL8A1 SHKBP1 NHLRC3 GAS2L1 DDR2 PTCD3 ZFP14 DRG2 CNN2 FABP5 MAPT ENTR1 SOX6 KHDC1 GLB1 TRABD VRK3 GABARAP ZBTB43 NUMA1 MPI OIP5 FBLIM1 MFSD1 IPO9 ZNG1A UBTF DPCD PHTF2 LPIN1 RABGGTB CWF19L2 KCNJ10 AOPEP LEMD1 CTHRC1 COL1A2 H2BC5 SH3GLB2 SLC12A9 HTATIP2 INPPL1 TOP2B EFNB2 MICAL3 YRDC MIX23 PPP2R2B RARS2 TSPAN7 DPP6 OGT AGAP3 AAAS RPS6KB2 IGFBP7 ITGB3BP POGK KIF5C RNF113A SRGAP2 AGPAT2 IDH3G GLG1 MAPDA CUTC CPSF3 DCLK2 CSPG5 ARFGAP3 HSPA14 GPKOW CCNA2 EEF1AKMT1 LSS TSPAN31 C2orf68 BPNT2 RTN1 IL13RA2 POLM FSAF1 XPOT AXL RTKN PRPF4 ICMT GMPPB RAB33A C2orf80 EGFR ZNF544 KCTD1 ANAPC7 GNPAT DPF1 DNAL4 TFPI GMNN PREP CD70 RAB28 RHBDD3 TXNRD2 MGP SCG5 RMND5B UBAP1 ZC3H18 FKBP14 RPL39L SCNM1 SPTAN1 NTAQ1 TRMU ZNF581 OGA LTA4H FAM181B KPNA4 XTBD1 IL32 MLXIP CHAF1A RAB8B DLX2 OTUD5 SIAH1 EFEMP1 ZNF830 CAST TMEM121 DHRS3 SH3BP5 UPF2 PCYT1A GPN3 SF3B4 TLK1 PLP2 PEMT INTS15 PCOLCE SCG3 D2HGDH CSF1 ABHD2 KCNF1 CEP55 VEZT SNN MSH6 GNL1 ZNF121 MAGEH1 NCAN C12orf75 P4HA1 RAD54L2 NRBF2 PSMC3IP FILIP1L SUCLG2 HOOK2 FIGN FOSL1 DOHH HDIP1 HEPN1 FXYD7 XRCC2 BTBD3 ANTXR1 CTSZ HOXB2 TMEM59L ING2 OAF PCF11 BAZ2B KCNE4 NOP16 LTV1 CAV2 MPHOSPH6 ATF1 PHGDH LYPD1 RGS6 POSTN GLS DDX49 ASH1L POLK ZNF397 GART PCDHB14 RIF1 VPS26B ERP44 CD24 ELMOD2 PHLDA2 PDCL3 SPRY4 KRT8 MTX1 IFNAR2 PLEKHA8 FAM168A XAB2 SLC22A17 TSLIG3B SLC27A3 PYGL PYGB TTYH1 PTGDS CYB5R1 PIAS4 SMARCA2 HPS4 IGF2BP3 FHL2 PDLIM1 DSN1 ACD SORL1 NNMT RAB32 CCDC80 RBM22 ACYP2 TYW3 LRPPRC SPR SAMM50 PRR4 TNRC6C C1GALT1 KIDINS220 SPART SLC25A23 HACL2 SNTG1 ELMOD3 PRRX1 NUP62 LMBR1L ELK3 FXYD1 CALCOCO1 KDM5A SAP30 SEH1L EMG1 CHD6 SS18 TMEM177 KDELR3 SURF2 CARS1 CHST7 DLL3 BCAS4 COPS7A C1orf35 SPA17 CCDC86 TSPAN14 GYPC HS6ST1 FAIM RBM10 PDP1 TRIP13 WDR45 TSPYL1 GALNS TSSC4 RPA2 UPP1 ECE1 TMEM80 DVL2 BCHE HDDC3 BIN1 ATAD2 ZNF414 AGGF1 DNALI1 EID2 PDGFRA COL6A2 STIM2 TRIM4 PERP CENPQ CHRDL1 NUP93 TOP3A CRYZ DIP2A GTPBP3 MRPS30 SERPINE1 PPP1R11 ADORA2B SNX22 ALG5 MRPS9 FBXW7 ID4 ARHGEF7 MRPS18A AKT1 CDC42EP1 BOLA2B HIP1 GTSE1 PTGR1 SRPX CHD9 DLX1 NMRAL1 ANXA11 TIMP4 PLK1 STARD4 DNAJC1 FBXW11 IFITM2 MLC1 CREM XRCC1 DMTF1 UNG NTM FPGS RPAP2 PTPRG TCTA CITED1 SLC37A3 PSTK CDKN2A YTHDF1 TARBP2 PALLD ILDR2 NRCAM MAPK6 CCDC92 IFT52 VHL NOPCHAP1 LACTB2 FREM2 CCDC127 DZIP3 WDR74 PTDSS2 TMEM109 ZMPSTE24 CHAC2 TPRA1 ZNF148 HSPA13 ST8SIA5 FAM168B UTP23 SNX1 MLYCD HDAC8 CENPN MTA3 C1orf56 CHEK1 ZMAT5 NAA15 CHCHD4 NRM PIP4P2 CCL2 SOBP BABAM2 BAG3 C11orf68 TTC32 CKAP5 GAR1 HYI TPPP3 ACHE BCAM DNAJC5 TRIO PRR14 PLEKHA4 NRGN RANGAP1 TOMM34 SUPT6H ISOC1 CDK11A HEPACAM CLEC11A NDRG2 CDO1 GOPC CRYZL1 MCAT ENHO SNX10 WARS1 HMGA2 PGPEP1 CETN3 CEP68 TAF13 PSMB10 DCBLD2 ADAM17 KATNA1 THUMPD1 CISD2 SULF2 SORT1 RPAP3 TRIP10 TUBA1C C1R MXD4 TRNAU1AP NKAPD1 PDE1C CCS POLR3C C20orf96 PDE9A RGL2 CACNG8 GSN ELOVL6 LTBP3 ZNF219 RPP21 ST7 OFD1 ZWILCH ZC3H8 MRPL2 UBE2J2 ATP9A CDKN3 AZGP1 ZC3HC1 JAG1 OCIAD2 LRRFIP1 CCND2 CTNND2 REV3L AGRN E2F6 SMAGP RNF19A PPP3CA SRGAP3 SGSM3 POGZ TTLL7 SLC27A1 GRIA2 CAVIN3 ANAPC10 RFC5 SEZ6L CRIP1 DLG1 PLTP MT1M STT3A GTF2H3 TMEM69 GCLM THTPA SEMA3A RB1 SPG7 HOXA10 ARMC8 CLK1 PAWR NSD2 PHF1 TMEM50B MGST2 RAB3IP RFX3 TMEM42 NAMPT CPE ATG5 DNASE1 GATM TM4SF1 CHST2 JMJD8 USP33 EPHA2 GPX3 DCTPP1 MOXD1 TRADD IRAK1 TRIP11 GJA1 GFAP SENP2 GAS7 SYT17 TNFRSF19 TBL2 MYH9 FGF12 PIGH OLFML3 TRAK1 TMEM45A GOT1 DUSP11 SLC1A5 POM121C DPF2 MECR H2AC6 CMTM7 VPS36 HSD17B4 TCIM FLVCR1 CCNB2 NIP7 TSPAN9 C18orf32 GAS1 TNPO2 HDHD2 VEGFA LAGE3 ZNF576 MT1F ELAVL3 NR2C2AP SMYD3 BMP1 RNASET2 DCK IRF3 ENDOG CISD3 PGRMC2 FBXL12 RNF4 NAV1 ZMYM2 BACE2 COG8 FLYWCH2 PIH1D1 C15orf40 LRCH3 KANK1 OLFM1 NECTIN3 ASL SPIN2B CDCA4 NOTCH1 PUSL1 CENPB LY96 SYNGR2 ADM DHRS7B CENPT YY1AP1 FRMD5 DHRS13 FBXL20 LRRC58 OSTM1 SIRAL1 PITX1 ASNS MAPK12 LASP1 SIRT6 NEFL LMO1 GSTT2B HSD17B11 NF2 ASPHD1 ZNF439 NIN CHKA PCIF1 ZFAND1 SLC35E3 NKAP RCAN1 C6orf141 ADPGK CAVIN1 SAC3D1 ACAP3 AKAP12 RBM4 ZNF83 ARFGAP2 RPE GADD45B CHMP6 PGM3 MPHOSPH9 ALG8 RANBP3 LZTS1 THOC5 PSME3 PSMD12 DDX42 SRR DRAM2 GNG7 TSC22D3 TRAPPC6A PTPRE SPPL2B EFHC1 SLC44A2 DALRD3 KDM4A TMEM179B NKX2-2 YPEL3 ELP2 BMP7 CNOT3 TRIM47 CCDC51 UBA6 IL10RB GGCX RBMS1 UBE2D4 BLCAP CDK5RAP2 COQ3 ZNF91 ZFP90 HSD17B7 DNAJC4 UGCG COPS4 RFC4 GPATCH2 PLP1 TMEM128 TNRC6B CENPH NCAM1 ARRDC1 HOXB3 PLS3 NDE1 THUMPD2 CHST8 ARC PLAUR APOE RXRA SCAP ARHGAP21 ACTR3B MOGS INO80C CLN5 MRPL48 GMPR2 PIGU CIAO1 NAT9 CSNK2A2 PPP6C MED8 MYO9B AHI1 ZEB2 SLIT1 ZNF677 GPATCH8 SRGAP1 PBK RRP9 TSTD1 GPR137B TGS1 FBXO32 BAALC SKIC3 SNAI2 DDX55 TGFB1 AIDA LCORL ACTA2 CEBPG CLASP2 FN1 ATL1 PHIP TOR3A MLST8 CHPT1 ADSS2 UNC45A SLC25A20 RFX4 KIF1B SDC3 DR1 RRAS2 BCAN KIF21A CRCP TMEM222 MRPS35 TSLIG3A FCF1 FKBP11 GAA H2AC25 GULP1 PPAN GAS6 ERBIN FBXO21 ASCL1 COMTD1 CSRP1 ATPSCKMT KLHDC8A CNTFR NOAZFP BMPR2 SYNJ2BP H1-2 MED11 FHIT TXNDC15 EN1 FCRLA NME6 GGT7 PRRT2 ASRGL1 GSTA4 PLAC9 METTL3 BATF3 ANKS3 CSAD CINP NR1H2 DAPL1 KCNQ2 SYNE2 NTRK3 EPS8 TGFBI APEH BTG2 PDLIM4 BCAT1 PLSCR1 MFN1 RIDA MLF1 P2RX7 DMAC2L SINHCAF POLR1C PALM SHC3 UQCC6 SERINC5 TRMT61B TST LMCD1 DDX41 TSFM R3HDM2 USO1 METTL1 ARHGAP18 TSEN15 TRIM9 AIF1L SUZ12 PANK3 SALL3 GNPDA1 RBBP8 NT5E CTNNAL1 LIMCH1 LAYN ASS1 YES1 GPX8 TMEM175 CBR4 ALDH2 LNPEP NTRK2 PMAIP1 HS3ST1 HMGCL ZNF790 SVIP KIF9 ZNF195 OLFM2 RPA1 SLC2A6 FTSJ1 CCNT2 CORO2B S100A2 TROAP PILRB TFPI2 HCCS BRD9 RBM38 ARK2C LENG8 ITGB5 RPP38 OPN3 MOB2 DAPK3 TNFAIP6 NUDT8 SLC66A2 SLC27A5
Column: 13073_2023_1207_MOESM6_ESM.xlsx-Richards_Dev_sig_matrix-Genes
Caption: two metabolic states—MTC and GPM (Garofano et al.) [9] by performing GSEA (Additional file **6**)  Additional file 6: Table S5. Cellular and metabolic gene-set GSEA and leading gene-edge gene list

Genes (992): MND1 DLX5 DDX41 CDCA7 CARM1 TSPAN17 ALDH2 RAD51AP1 NF2 TOP2B ACTR6 GEMIN7 FAM107B BFAR RHBDD3 ZC3H11A RBM7 FADS3 STIM2 TMEM69 PSMB10 B3GALT6 SLC66A2 PACSIN3 PLIN2 SMARCC2 SLC25A26 RNF220 WHR1 DLG1 TOB1 MRC2 RGS12 LRRCC1 NACA2 YRDC EEF1AKMT1 C1GALT1C1 POSTN CLK4 CRABP2 PLAU WRNIP1 POLR2B CRYL1 YIF1B FOSL1 SELENON SPOCK1 GCHFR HGS FAM131A HOPX UCK2 LPL ATL3 ZDHHC24 HMSD FUCA2 SPAG9 MPND SIAH2 STXBP3 CHEK1 CNOT8 ZNF688 FAIM LIPA LPAR4 STK24 LPCAT4 RNF146 SH3GLB2 ALG13 FTSJ1 GFAP ADAM12 DDB1 CD82 FCF1 DLGAP5 TRAF3IP2 TSLIG3C INTS15 APOD PYGL ZNF791 OCEL1 MAP3K7 ZNF639 RAB8B ATPAF2 FHIT RBM4 TNFRSF21 CCDC74A AGT RAB20 SNAP23 GMPR2 EDEM2 MT1F TIMP3 PAK3 SFT2D2 NME7 VASP ARID5B BCHE CNIH3 ALKBH3 YES1 GNB1L CISD3 TEDC2 NHERF2 NKIRAS1 ATP1B2 GTSE1 SCYL1 COMTD1 LGMN ECSIT KRT18 GAL F12 PRIM1 LSS KCNF1 CKAP2L RNF157 ZNF576 SCPEP1 NCSTN ITPRID2 USP8 FHL2 TNNT1 MED17 NTM TOX3 ADAM10 PLS3 MLH1 RIOK1 ZMYND19 IFT38 AKT1 ADD1 MAML2 CUL3 NFYC RETREG2 LACTB2 COQ2 PPAN VCL SCRN2 UGDH CSRP1 NME6 CD58 TPD52L1 PAWR STAU2 TNRC6B APOBEC3C GATM ERRFI1 AATF RND3 MRPL30 SYNGR1 ZNHIT2 RCC1 ASS1 NEFL ANKS1B EXOC7 HOXB6 DDX10 SOD3 NFKBIA STARD10 SLC25A36 CCDC80 FBXO11 ELF2 LAMA4 LRRFIP2 TRNAU1AP LANCL2 NUP35 DDR2 PCSK7 TNPO3 GMCL1 MYH9 EHD4 SIRAL1 MGST1 DLST PDE9A NPTN MKI67 POLDIP3 SNX10 MYEF2 GSPT2 RALB PSTK GSTT2B TRIM37 FOXP1 CAVIN3 VXN NSUN5 SERINC5 HDAC8 NFKBIL1 TRNT1 WDR6 CTU2 PDE6D TEDC1 GGCX TIPIN C17orf58 ANAPC7 MECP2 PTK2 MOSPD1 NUDT15 ABHD8 PACC1 NIPSNAP3A WDR70 CCNDBP1 THOC2 HMGCR LEMD1 GLB1 RCC1L DERA PTDSS2 PLSCR1 PDLIM1 DEAF1 CCS HCCS CFAP410 E2F6 PLAUR RCHY1 HEXA PIP4P2 HMGA2 ZNF680 OIP5 ASL CNKSR3 POPDC3 NCAPH2 TOMM34 PTDSS1 RGS10 TRADD ZDHHC20 C11orf71 NRAS PLP1 F2R RAP1B PERP APBA2 RNF168 MLF1 SPARCL1 REEP4 FBXO32 PUS3 ZNF414 SNAPC1 FBXO21 PCDH17 ARID5A PKMYT1 ACHE SH3BP5 IRF2 IGF2BP3 ZNF821 WDR12 CDCA7L OLFM2 METTL3 GBA1 CMTM7 NOTCH1 TCIM G0S2 FGFBP2 ARHGAP21 ARFGAP2 TAOK1 PDGFC EPHB3 GABARAP STC1 SLC25A46 CTCF KCTD6 B4GALT7 SDCCAG8 CTSF ANKRA2 ZMAT3 TMEM109 KANK1 AP2A1 BIN3 ZC3HC1 PTX3 AGPAT5 ILDR2 COQ10B MTF2 TMED7 ZNF75A THOP1 PIGH RIT1 AOPEP S100A4 CDS2 CSK DPF2 IFITM2 CASP3 CFI MED6 SIRT6 NOL11 TP53 CARS1 ZNF880 SLC7A6OS CRCP DNAJA3 PPP1R16A ZFP82 CDH4 LYPD6B TGFB1 SPTAN1 SCO1 TPM2 CAT H1-3 MAGI1 RPIA SMYD2 UBXN8 HSBP1L1 RBM4B ADORA2B TCERG1 VPS26B ASPHD1 MT1M FANCL CRBN MAEA LIN7B SLC22A17 FBXO25 SPACA9 MCAT VPS26A CRELD1 CRIP1 ZNF83 HNMT CHMP2B SHMT1 ERLIN2 THTPA CSPG5 OLFML3 ARC PDS5B MAPK12 CIB2 XPC NAMPT PLK2 SLC4A2 CUL1 CRYZ TMEM222 DHRS13 GJA1 AGPAT2 NUPR1 VPS37B ZSCAN21 NPY RILPL2 TTLL7 UQCRHL BMP7 SULF2 LMO1 DYNC1H1 KIF2A SYP CHRAC1 VSNL1 BASP1 SRR GNB4 GOSR1 INPP5F ZNF503 CENPQ CYTL1 ALDH3A2 YJU2B STOM VPS4B OGG1 NUDT8 ARMC6 TRIM36 BSDC1 DDX19B ENTREP3 IL13RA2 TSPAN4 CCDC14 CDC42EP3 INPP1 RAI14 SPHK1 CWF19L2 ZRSR2 CHAC2 PURA NUP85 TMEM59L SLC61A1 SREBF2 KDELR3 RRAS SOX3 ANTXR1 CHPF2 KCNH2 BEND5 LDOC1 DLX1 SLC30A5 MMP16 ADA HYI PPP3CA CAP2 C9orf85 AFG3L2 PAM CNIH2 ZNF622 DNAJA2 CTSZ NCK2 KIF5C PNPLA2 S100A2 PNMA2 NDRG3 GALNT11 INO80C CAPG SGO2 SAAL1 REC8 APOE SLC25A29 KYAT3 VEZF1 RAB33A SFXN4 PRPS2 SLU7 SLC25A17 TAF9B SDAD1 NFE2L1 GABARAPL1 SYS1 GFER OAF GAS6 DIP2A CCDC112 EN1 TTF1 CCNA2 HIRIP3 ITGB5 BCAT1 TSTD1 DCK NPEPPS GSTM4 KPTN NMT2 THOC1 COL5A2 GMPPA RPE CCDC86 LRRC17 PUSL1 TFB1M SMOX DOLK TXNRD2 ZNF3 FST MLXIP ZDHHC6 PACSIN2 VHL HJURP FAF1 BABAM2 IL32 LRRC47 CYBC1 CCDC51 PCIF1 NKX2-2 DKK1 PNPLA8 FAM89A IFI35 FNBP4 NRP2 TULP3 PHF10 ZNF121 BATF3 FGFRL1 RRP8 PIGU METTL1 IMPA2 GPSM2 MGAT1 KDM1A SLC25A38 WASL INTS12 TACC3 EPS8 CBR4 C18orf21 SAMD1 TMEM100 FAH PTRH1 WSCD1 HES4 TMEM150A NUDT14 SLC39A10 PLOD1 UBLCP1 CCN2 GLCCI1 BCL2L12 ITGB8 NUP93 GAD1 BIN1 TAF13 FBXL12 MGST2 KIAA1143 GCLM CHTF8 TNC CHRM3 ABCD3 TRAPPC6A TMEM45A BOLA2B DNAJB14 ESRRA MOB2 BRI3BP FAM20C ENTPD6 DNTTIP2 DIRAS3 LRRC23 TMEM218 SHKBP1 PBX1 MAPRE3 VLDLR SOX12 APOC1 CANT1 NHLRC3 CHST11 PDXK GSDMD PKN1 MATN2 UFSP2 PIP4P1 SDSL SLC35H1 ST6GALNAC2 FXYD7 CAV2 CENPB DHRS3 MRPL49 BAIAP2 IMPDH1 EGFR CNRIP1 WDR46 AP4M1 GPX3 H2BC5 NDN TMEM107 IDH3A CTBP2 RBM22 DNAJB9 SNAPC3 FXR2 CDK10 DCTN1 SLC39A4 ANKRD12 PODXL ADPGK C1orf21 E2F1 OPTN DNER MACROD1 LGI4 H1-4 DRG2 RECQL SPSB3 PRPF18 ARB2A PARVA MUL1 SERTAD1 PCOLCE2 SMAD1 DUSP23 DALRD3 USO1 SLC2A4RG RBM38 TLCD1 FUBP1 C1orf54 NHERF1 FIBIN RTN1 TMEM25 BAG2 NRP1 YY1AP1 BCS1L MPRIP CDK5RAP1 LRCH3 THAP3 LRRC4C CD24 NRSN2 GLUD1 FXYD5 NRBF2 ANXA6 GOLPH3 KHDC4 BEX2 MAP1A SNX4 BCL2L1 CD46 NDUFAF1 FRMD4A SAMD8 TCTN3 NAB2 TMEM106B TTC32 SLC36A4 KCNIP1 PJA1 NIT1 FUZ PAQR6 VPS16 NNT TGS1 KRIT1 XPOT PDCL ADM RANGAP1 UHRF1 MYL9 FILIP1L DYNC2LI1 PREX1 ADAM17 U2AF2 HEBP1 LYSMD2 CDK2AP1 ATXN2L CLN3 THOC3 PDGFRA MTHFD1 TEAD2 BPHL KCTD17 EPRS1 MRPS30 CNN2 ARFGAP3 CLCN3 TNRC6A SEMA3A HABP4 RBM5 NNMT TMEM128 ARL8B KIF1B DNAL4 GOLT1B NR1H2 GALNT1 AGTRAP TSPAN7 SLC41A3 ISYNA1 TMEM51 PGM2L1 DNM1L HK1 PFKM MIX23 NEIL2 AZGP1 KCNE4 RAE1 DUSP11 NTAQ1 LYPLA2 DNAJC17 DUSP1 LNPK ELK3 VAX2 TMEM233 MTRF1L THAP5 OSGEP ASMTL AURKA IRF2BP2 RAD1 UBAP2L RPP40 TMEM68 EOLA2 PINX1 ADSS2 ALDOC PANK3 TMEM53 MELK CA11 LRRC8A SNAP47 CITED2 GSN KIAA2013 TYW3 DHRS7B PRTFDC1 HS6ST1 GTF2H2 PPP1R14C TIMP4 GEMIN6 PLTP CTDSP1 RHOT2 HSD17B7 PXN BTBD2 RAD50 ALKBH6 SAFB GON4L TBCC DTNBP1 STMN4 RERE SEMA3B PHYH PRMT5 CENPT RRP1B CHST7 CHAF1A CACNG8 GNL2 BCAS4 MYC SCARB1 IFT81 FXYD1 RPAP3 LAYN FKBP14 RNF19A HSD17B11 COL1A2 GPC4 TLK1 CA12 FBXL5 FADD USP10 ACP2 CPM CFAP68 MTFR1 HAGHL GPR108 PI4KB ATAD2 UGCG TGFBI BCAP29 GAS1 TFPI2 SLC35D2 MAPK6 NUF2 HOXA10 LMCD1 QPRT LARP1B NUDT11 STX5 MICA NR2F2 RNASET2 ZNF677 HMGCL EFHD2 C8orf76 NRM TFPI TAGLN3 SPR SYNC LASP1 PLAAT4 RHOQ CCDC50 GDF15 CASP4 CWC25 HOMER1 FERMT2 EIF2B3 RYK SNUPN GOSR2 RBM26 RPUSD1 ANKRD10 UBL3 IL10RB ATF2 DPF1 MBIP ISG20L2 PMAIP1 HIPK2 ETF1 CEBPD THOC6 SLC66A1 C6orf52 GNG4 SEZ6L2 COPS2 UBAC2 NSDHL ZNF274 NMI MSL1 YJU2 COIL SINHCAF KATNA1 PLLP CPE SMC1A NTRK3 GNA11 HEPN1 SLC35B3 RPP38 NUB1 CREB5 DST DVL2 P4HTM CSNK2A2 HSPA14 TSHZ2 MAT2B ATAD3A TMEM161A TMEM129 GUSB PDLIM3 SOX11 MGP TP53RK C1R VPS26C NUP107 UAP1 CDC42EP1 BTBD10 RNF113A ZSCAN18 CCDC66 POLR1F CDC20 SORT1 KAT5 TMEM177 ARV1 U2AF1L4 MXD3 ZC3H14 PKIB VGF MYO10 CLIP3 OLFM1 STT3A GOT1 QSOX1 CYB5R1 WDR83 DLX2 DYNC2I1 RND2 EIF4G3 CDCA8 LEMD2 PEG3 SHC3 BNIP1 YIPF5
Column: 13073_2023_1207_MOESM6_ESM.xlsx-Richards_Inf_wound_sig_matrix-Genes
Caption: two metabolic states—MTC and GPM (Garofano et al.) [9] by performing GSEA (Additional file **6**)  Additional file 6: Table S5. Cellular and metabolic gene-set GSEA and leading gene-edge gene list

Genes (293): SPARCL1 PIGX RPE65 ITM2C ZNF234 KIF3A MAEL ZNF843 JRK ZNF337 ABI2 THAP5 PCMTD2 TMIE DTNA ZNF260 HEY1 KIF2A DCLK2 PRPF38A TADA1 ZNF616 C2orf72 C1QTNF3 ROBO2 DTX1 ZNF607 CACNB1 ZNF836 ZNF844 MYO6 CPNE5 SMARCC2 CTXN1 ATP1B2 C2CD4C AHCYL2 POLR1B ZNF197 MOAP1 DNAJC18 MAP3K10 NPAS3 LRRC20 TSPAN3 GPR137C NPDC1 ZNF221 ZNF696 ST8SIA1 ZNF181 NOVA1 ZNF566 BRD8 IGSF3 CSPG5 ZMYND11 ZNF853 ZBTB10 NLGN2 ZNF471 C19orf18 RGS6 TRMT5 MAP6 MEIS3 ZNF629 FAM171B CCNL2 CRKL CHRD YES1 TNFRSF19 GSTA4 PDIK1L NCOA1 ZNF324 NLGN3 ZNF527 PPM1K LMBR1 TMEM38A NFIB VAMP2 GLDC LOC728392 NCALD CELSR2 ZFP1 LRRC4B PJA1 SLC41A1 ICA1L MASP1 PPP1R12B CXXC4 MAOB CCR10 ZNF256 AMIGO1 DPYSL2 NTRK2 ZMAT1 ADCYAP1R1 ZNF12 BBS2 ZIK1 KLF15 POU2F1 SYNGR3 SRPK2 VANGL2 ZNF627 YEATS2 PJA2 PKNOX2 RAP1GAP PALM ZNF419 KCNC1 TTPA SDC3 SFXN1 NCAN ZNF324B ZNF510 CTNND2 ADAM22 SLC29A4 ADAM23 JAM2 SCAMP5 OBSL1 WDR19 TJP1 FGFR3 ZNF521 GPM6A ACTR3B HABP4 GPR37L1 FBXO21 RTN4RL2 EPB41L5 FUT9 PLEKHH3 FYN DPY19L1 PTN FBXW11 STMN3 RAB3IP CNKSR2 MTX3 REEP2 SIKE1 PPP5C NEK4 RORA PEX5 ZNF302 KLHDC8A ZNF155 ZNF320 ZNF253 ZNF780A TRNP1 THSD7A TRO SNTG1 MTTP ZNF57 ZFP62 ZNF91 SCG3 BBOX1 SRI SEMA6D GAP43 ZNF30 CDK5R1 NOVA2 CBS ATXN7L2 MRPS14 FOXRED2 SCAPER TECTA ARHGEF7 F12 RFTN2 KIF1B MAST1 CHL1 RASGRP1 CELF5 PHLPP1 EPHB1 DIRAS1 USP11 LIN52 MARK1 CNIH2 ETV1 ZNF738 LMO4 CACNG7 C2orf80 PTPRZ1 UNC13A TMOD2 SPIRE2 TMEM59L CC2D1A TRIM23 PON2 PHF14 EFNB3 ZNF680 SLC4A4 ASPNAT STX1B ZYG11B SHC3 ABAT AGT ALDH5A1 MST1 ZNF585B SORCS3 TLE1 ZNF461 DPY19L3 PNMA2 CCDC136 ZNF420 GRIK4 ZNF491 PPFIA3 DISP2 PARS2 LSAMP TSPAN7 UBQLN4 CLIP3 NDRG4 KCNQ2 ZNF549 CCND2 ARNT2 GPT2 PCDH1 HOOK2 DAAM1 PRPH PMP2 ZNF439 MED9 TRIM24 RHBDL3 GRIA2 TMEM145 NT5C1A ARK2C ZNF555 ZNF501 KIAA1143 WNT7A PPP1R3C ZKSCAN5 BCHE DAGLA PIP4K2B CYP2U1 MPPED2 NOL4 GAD1 ZNF25 MBOAT2 CHDH CDH10 PALM3 DGKB FBXO45 SOBP GRIK3 SLC25A23 TMEM106B ZNF773 ZFP30 PIRT GPM6B ZNF83
Column: 13073_2023_1207_MOESM6_ESM.xlsx-High_res_exp_Developmental-GeneSymbol
Caption: two metabolic states—MTC and GPM (Garofano et al.) [9] by performing GSEA (Additional file **6**)  Additional file 6: Table S5. Cellular and metabolic gene-set GSEA and leading gene-edge gene list

Genes (60): PCSK5 PIGR EREG CXCL3 S100A4 IL1A CD180 ALOX5AP RELN ATP8B4 SLC16A3 TGM4 NR4A2 GNA14 UCP2 IL31RA IL18 SLC2A5 KLF2 CYBA IKZF3 FBLN1 TMSB10 ALDH3B1 EPSTI1 FMNL1 CMTM7 POLR2L CYTIP NDST3 SNTB2 G0S2 SULF1 ITPRIP PLS1 PMM2 SERPINB1 DENND3 SORBS2 IER2 NEXN CSF2RB PLAUR ITGA9 TMTC3 PLBD1 RYR2 MUC17 XKR3 ICAM1 PRDM1 ENAM AKAP9 NFKBIA PICK1 MMP25 MEIS2 IL6 DMD ABL2
Column: 13073_2023_1207_MOESM6_ESM.xlsx-High_res_exp_Inf_wound-GeneSymbol
Caption: two metabolic states—MTC and GPM (Garofano et al.) [9] by performing GSEA (Additional file **6**)  Additional file 6: Table S5. Cellular and metabolic gene-set GSEA and leading gene-edge gene list

Genes (5): NFKBIA CD58 S100A4 SNAP23 CPM
Column: 13073_2023_1207_MOESM1_ESM.pdf-150-Unnamed_8
Caption: Neuropathological and molecular analyses confirmed that all patients had GBM with IDH**1**  Additional 1: PDF file, containing the article-associated supplementary figures (Fig. S1-S12). A short descriptional of the supplementary figures is given below. Fig. S1. Quality assessment of spatial-resolved bulk RNA profiling (SPRP) dataset. Fig. S2. Hallmark gene-set enrichment analysis of SPRP profile. Fig S3. GBM subtype gene-set enrichment analysis of SPRP profile. Fig. S4. Metabolic and transcriptional signature analysis and deconvolution of SPRP. Fig. S5. Single-cell analysis from independent cohorts. Fig. S6. Single-cell wise UCell enrichment analysis. Fig. S7. Transcription factor – Target gene network analysis. Fig. S8. Exon-intron split analysis. Fig. S9. Stemness signature analysis. Fig. S10. Spatial segmentation and differential gene expression analysis. Fig. S11. Spatial copy number variation and enrichment analysis. Fig. S12. CIBERSORTx derived Cell-type fraction estimation across primary and recurrent GBM patients

Genes (5): MOV10L1 PLS1 DLL1 IER2 CCL2
Column: 13073_2023_1207_MOESM1_ESM.pdf-157-Unnamed_1

Genes (7): NANOG ABCG2 KLF4 CTNNB1 TWIST1 EPAS1 KDM5B
Column: 13073_2023_1207_MOESM1_ESM.pdf-162-Unnamed_0

Genes (8): VIM ASCL1 HMOX1 DCX SCAMP3 CCND2 ITGB1 SLC2A3
Column: 13073_2023_1207_MOESM1_ESM.pdf-162-Unnamed_2

Genes (107): PICK1 RNF19B CYBB ID2 TUBB2A CD68 CD44 DUSP4 PMM2 NFKB1 PDLIM5 TMSB10 IL4R MAN1A1 LHFPL2 CTSB NEDD4 SEC24D GNA15 AKAP9 SLC16A3 TEC MAFF B2M MSR1 CTSC LIF FBLN1 SCARA3 LITAF SNTB2 DENND3 MEIS2 CSF3 ICOSLG SPSB1 TMTC3 NEK1 LTBP2 AXL CTSS PANX1 FURIN SCARF1 DSC2 DMD ALDH3B1 SOCS3 PYGL DNAJB4 TLR1 TMSB4X TNFAIP2 FCGBP SAT1 ENPP5 MAPK13 SLC7A7 TLR2 SLFN5 ITGA5 MAN2B1 B4GALT1 LRRFIP1 PNRC1 MFSD1 PTPN14 B4GALT5 CDKN1A ABI3BP NDP PLA2G15 CCNL1 OSMR DRAM1 ABTB3 MMP19 SWAP70 DUSP5 RIPK2 MGLL BIRC3 NFKBIE SERPINE1 SP100 BTG3 CMKLR1 S100A11 BCL3 GOLGA4 PHLDA2 MARCO METRNL GFPT1 BNC2 DAB2 CHIC1 SLC31A2 COL8A2 SMAD3 CAPG PER1 CYTH4 FOSL2 RIN3 PDE4B MAN2A1
Column: 13073_2023_1207_MOESM7_ESM.xlsx-High_res_exp_MES1_5ALA_sig-GeneSymbol
Caption: cells with distinct cellular states (OPC-like, NPC-like, AC-like, and MES-like) from Neftel et al. [3**7**]  Additional file 7: Table S6. High-resolution gene expression matrices and Ucell scores of different gene signatures

Genes (154): DUSP2 SP100 CD68 IL18 TNFAIP2 CCL20 MFSD1 NFKBIA RAB20 IER2 NR4A3 CAPG PLAUR OLFML3 RNASET2 REL IL1A TNFAIP8 MMP19 B2M STX11 PTAFR TLR2 SPHK1 TMSB4X BTG3 TRIB1 ID2 NLRP3 RIN3 SH3TC1 PTGS2 SERPINE1 SAT1 IRAK2 CYTIP CXCL3 FMNL1 PNRC1 MAN2B1 NR4A2 C5AR1 TBXAS1 SERPINB1 SELPLG DUSP4 ITPRIP KLF4 CTSS TRPM2 EGR2 CD83 KLF2 ALDH3B1 LITAF ETS2 KLF6 FCGR2A IFITM2 ITGA5 KDM6B CSF2 DUSP5 NCF2 NR4A1 RGS10 PDE4B SLC16A3 IL1B FOSL2 IL1RN LHFPL2 MMP25 SLC7A7 NFKB2 NINJ1 FCGBP CXCL2 PLEK COL8A2 NFKB1 SIK1 OSMR RNF19B CCL4 PRDM1 MAP3K8 POLR2L TMSB10 CCNL1 OSM RILPL2 CD14 TLR1 GNA15 ATF3 GYPC GPR132 ALOX5AP S100A11 RGS1 MSR1 ZFP36 BCL3 MAFF PER1 BNC2 RIPK2 FES MAPK13 ARHGDIB NFKBIE CD40 FBLN1 DUSP1 LRRFIP1 G0S2 SERPINB9 LCP1 HBEGF IL1R2 ICAM4 IL4R FURIN CDKN1A SOCS3 PPP1R15A CCRL2 PTGER4 PLA2G15 HCK IL10 S100A4 IL10RA TIPE3 CCL22 SGK1 CYBB CYBA CTSB CMTM7 BIRC3 MAP2K3 CTSC DAB2 GADD45B SLC2A5 METRNL PYGL B4GALT1 PHLDA2 CYTH4 OLR1 ICAM1
Column: 13073_2023_1207_MOESM7_ESM.xlsx-High_res_exp_MES2_5ALA_sig-GeneSymbol

Genes (54): NFKB1 MAP3K8 IL4R GOLGA4 PANX1 CCNL1 RIN3 DNAJB4 NFKBIE MAN2B1 TLR1 CDKN1A GNA15 MFSD1 EGR3 FCGBP CMKLR1 MAFF MAN2A1 SELPLG ID2 PTAFR BNC2 SGK1 LRRFIP1 MMP19 MGLL LCP1 ICOSLG ETS2 PLA2G15 KLF4 DSC2 PER1 LHFPL2 SMAD3 CTSS CTSC SIK1 PNRC1 SCARF1 SWAP70 KDM6B RNF19B ATF3 SLC31A2 DENND3 TUBB2A DAB2 CD68 PDE4B B2M SERPINB9 AXL
Column: 13073_2023_1207_MOESM7_ESM.xlsx-High_res_exp_OPC_5ALA_sig-GeneSymbol

Genes (250): SCARF1 LTBP2 S100A4 CXCL3 GPR132 CSF2 PPP1R15A CCRL2 CD40 SEC24D CCNL1 NR4A1 IL1B LIF PTPRQ B4GALT5 MMP19 STX11 GADD45B PHLDA2 MAFF PCSK5 MIMS2 ST14 PER1 KLF4 GYPC ENAM SGK1 DMD SLC16A3 TBXAS1 NFKBIA MARCO ALPK2 TBC1D22A IER2 FCGBP DRAM1 ABI3BP ENPP5 RNASET2 ATF3 IL1A CMTM7 NMUR1 RAB20 MGLL NR4A3 B4GALT1 S100A11 NDNF MUC17 RILPL2 CYTIP RNF19B BIRC3 SLC2A5 CAPG GOLGA4 FBLN1 FOSL2 FMNL1 DAB2 NEDD4 TRPM2 LHFPL2 CSF3 FCGR2A FURIN PYGL CDKN1A RBFOX3 COLGALT1 PLBD1 PRDM1 IL18 COL8A2 NDST3 MAP3K8 RIPK2 NFKB2 PLEK CCL20 B2M ITGB6 NOD2 EGR2 CMKLR1 REL NFKB1 MAPK13 ICOSLG BCL3 SERPINB1 EGR3 ITGA5 SNTB2 SP100 SIK1 RIN3 UCP2 IL10RA IKZF3 PLS1 ALOX5AP LITAF ID2 SORBS2 PMM2 CTSS KLF2 LRRFIP1 CD14 DUSP1 C5AR1 IL4R FES ARHGDIB CXCL8 ABTB3 EREG RGS1 TLR2 SH3TC1 IL1RN SIGLEC9 TOR4A CHIC1 PIK3R5 IRAK2 CD44 CCL22 NEK1 GNA15 TRIB1 BNC2 HCK ICAM1 RGS10 CTSB TGM4 CXCL9 CYBB NR4A2 PNRC1 CCL4 CD68 ITPRIP TNFAIP8 PTPN14 TNFAIP2 ITGA9 SELPLG ICAM4 DENND3 PICK1 CTSC GFPT1 OSMR ABL2 TEC FOSL1 RELN MAP2K3 NDP HBEGF MAN1A1 ZFP36 PTGS2 NLRP3 PDE4B MSR1 SCARA3 TMSB10 OSM MMP25 CSF2RB PLA2G15 NCF2 TUBB2A CD83 AKAP9 MEIS2 ALDH3B1 IL31RA C1orf54 CCR7 SLC31A2 CXCL2 RASAL3 DUSP4 PANX1 BTG3 PDLIM5 OLR1 NEXN KDM6B MEP1A DNAJB4 GNA14 AXL TMSB4X SAT1 SERPINE1 DUSP2 CYBA XKR3 DSC2 TLR1 SMAD3 POLR2L IFITM2 MFSD1 SERPINB9 DUSP5 ATP8B4 SPHK1 NFKBIE KLF6 ALOX5 EPSTI1 RYR2 CYTH4 PIGR SULF1 METRNL CD180 SPSB1 IL1R2 CCL2 G0S2 SLC7A7 PTAFR IL6 MAN2A1 TIPE3 SLFN5 SOCS3 PTGER4 EBI3 TMTC3 SWAP70 PLAUR ETS2 NINJ1 OLFML3 IL10 LCP1 MAN2B1
Column: 13073_2023_1207_MOESM7_ESM.xlsx-5ALA_gene_signature-ALA_pos_signature_251; 13073_2023_1207_MOESM11_ESM.xlsx-positive_correlation-j

Genes (20): ID2 DMD TMTC3 B4GALT5 PER1 PMM2 FBLN1 SMAD3 SCARA3 MAP2K3 MAN1A1 DNAJB4 SPSB1 NFKB2 GOLGA4 MAN2A1 CD44 FURIN PDLIM5 SH3TC1
Column: 13073_2023_1207_MOESM7_ESM.xlsx-High_res_exp_Dev_5ALA_sig-GeneSymbol

Genes (86): ENAM PDE4B CD180 PIGR ABL2 BTG3 POLR2L CXCL3 RIPK2 S100A4 MAPK13 MEIS2 MAN2B1 NOD2 TBC1D22A ALDH3B1 CMTM7 SORBS2 ATP8B4 SULF1 KLF2 SLC16A3 SNTB2 TMSB10 CCNL1 IKZF3 ALOX5AP FMNL1 PLEK PIK3R5 SEC24D CYTIP SP100 PMM2 RELN NDST3 NEXN AKAP9 SERPINB1 CD40 MAN2A1 CSF2RB TRPM2 EPSTI1 DMD PLS1 LITAF MEP1A GNA14 PLBD1 UCP2 CYBA FURIN PRDM1 TNFAIP8 MUC17 TRIB1 IL1A NR4A2 G0S2 MMP25 REL PICK1 B4GALT5 PLAUR TMTC3 RYR2 NMUR1 IL10 TGM4 ITGA9 EREG ITPRIP PCSK5 ICAM1 FBLN1 IL18 IL6 IL31RA SLC2A5 SPSB1 CXCL9 IL10RA NFKBIA CD14 XKR3
Column: 13073_2023_1207_MOESM7_ESM.xlsx-High_res_exp_IWR_5ALA_sig-GeneSymbol

Paper: PMC10337060 (part 4 of 5)
